Paper: PMC13520347
Gene lists read by software from the paper's tables and supplementary files (Rummagene). Names were converted to human gene symbols, whatever the organism studied; row order is not kept.

Column: 12859_2026_6465_MOESM7_ESM.xlsx-Sheet1-TP53
Genes (11): ARID5A CSRNP1 EGR1 ETS1 IKZF2 IRF6 KLF16 TF TGIF1 TP53 ZNF175

Column: 12859_2026_6465_MOESM8_ESM.xlsx-Sheet1-hgnc_symbol
Genes (1320): A4GALT AADAT ABAT ABCA1 ABCA12 ABCC2 ABCC3 ABCC4 ABCC6 ACBD4 ACCS ACD ACER2 ACHE ACP6 ACSL4 ACTA2 ACTL8 ACYP1 ADAM11 ADAMTS13 ADAMTS7 ADAMTS9 ADAMTSL3 ADCY3 ADD3 ADISSP AEN AFAP1L2 AFF3 AGR2 AGR3 AHNAK2 AKAP7 ALDH3A1 ALDH4A1 ALG10 ALOX5 ALOXE3 ALPK3 ALS2CL AMIGO2 AMT AMTN ANK1 ANK3 ANKRA2 ANKRD22 ANLN ANP32E ANTXR1 ANXA3 ANXA4 APOA1 APOBEC3H APOD APOE AQP3 ARHGAP11A ARHGAP11B ARHGAP18 ARHGAP19 ARHGAP30 ARHGAP33 ARHGAP42 ARHGDIB ARHGEF37 ARID4A ARID5A ARL13B ARL15 ARL6IP1 ARL6IP6 ARRDC4 ARSA ASB9 ASF1B ASPM ASRGL1 ATAD2 ATAD3A ATAD5 ATP10D ATP1A3 ATP7A ATP8A2 ATP8B2 AURKA AURKB B3GALT5 B4GALNT1 B4GALT1 BARD1 BAX BBC3 BBS1 BBS12 BBS9 BCAS1 BCL10 BCL2L1 BCL2L12 BCL6 BEND3 BEX4 BIK BIRC5 BLM BLNK BLOC1S2 BMP1 BNIPL BOP1 BRCA1 BRCA2 BRI3BP BRIP1 BRWD3 BTG1 BTG2 BTN2A2 BUB1 BUB1B C11orf52 C12orf76 C14orf132 C18orf54 C1QTNF6 C1orf226 C21orf58 C22orf23 C2CD4C C3orf52 C4orf46 C5orf34 C9orf40 CA5B CABYR CACHD1 CACNB1 CACYBP CALCOCO1 CALD1 CALML4 CALML5 CAMK1D CAMK2B CAPG CAPN1 CAPN13 CAPN2 CAPN8 CAPN9 CAPS CARD10 CARD6 CASP8AP2 CAT CATSPERG CBLN3 CBX2 CBX5 CCDC138 CCDC15 CCDC150 CCDC159 CCDC18 CCDC77 CCDC88A CCDC90B CCHCR1 CCNA2 CCNB1 CCNB2 CCND1 CCNE2 CCNF CCNG1 CCNG2 CCR7 CD22 CD320 CDC20 CDC25A CDC25B CDC25C CDC42EP2 CDC45 CDC6 CDC7 CDCA2 CDCA3 CDCA4 CDCA5 CDCA7 CDCA7L CDCA8 CDK1 CDK2 CDK5RAP2 CDKL1 CDKL5 CDKN1A CDKN2C CDKN2D CDKN3 CDSN CDT1 CEACAM19 CEL CELSR2 CENPA CENPE CENPF CENPH CENPI CENPK CENPL CENPM CENPN CENPO CENPQ CENPV CENPW CEP152 CEP55 CEP57L1 CEP72 CEP78 CFAP184 CHAC2 CHAF1A CHAF1B CHEK1 CHPT1 CHRNA5 CHTF18 CIT CITED2 CKAP2L CKLF CKS1B CKS2 CLCA2 CLDN1 CLEC3A CLIP4 CLSPN CLSTN3 CLU CMBL CNFN CNGB3 CNIH2 CNTNAP2 COCH COL11A2 COL16A1 COL17A1 COL4A5 COL7A1 CPAP CPE CPEB4 CROT CSNK1G1 CSPG5 CSRP2 CSTA CTDSPL CTNNAL1 CTU2 CUEDC1 CYFIP2 CYGB CYP24A1 CYP4B1 CYP4F8 CYP4V2 DAPK1 DBF4 DBF4B DCAF15 DCK DCLRE1A DCLRE1B DCP1B DDB2 DDIT4 DDO DDX11 DEK DEPDC1 DEPDC1B DGKA DHFR DHRS12 DHRS13 DHTKD1 DIAPH3 DIRAS1 DISP2 DIXDC1 DKK1 DLGAP5 DLL1 DMBX1 DMC1 DNA2 DNAH1 DNAH3 DNAJC9 DNMT1 DNMT3B DOCK1 DOCK3 DOK1 DONSON DPF1 DPP4 DPYSL2 DPYSL4 DPYSL5 DQX1 DRAM1 DRD1 DSCC1 DSN1 DTL DTX1 DTYMK DUSP10 DUSP4 DUSP6 DUSP7 DUSP9 DUT DYRK1B E2F1 E2F2 E2F8 ECT2 EDA2R EDN1 EDN2 EEPD1 EFCAB10 ELF3 EME1 EML2 EOMES EPAS1 EPB41L2 EPS8L1 EPS8L2 ERCC6L ERG ERLIN1 ERRFI1 ESCO2 ESPL1 EXO1 EXOSC2 EXOSC8 EXOSC9 EXPH5 EZH2 F2R F8 FAM111B FAM161A FAM161B FAM174B FAM25A FAM81A FANCA FANCB FANCC FANCD2 FANCE FANCG FANCI FANCM FANK1 FAS FBLIM1 FBXO27 FBXO44 FBXO5 FDXR FEN1 FEZ1 FGD3 FGF13 FGF18 FGFR3 FGFRL1 FGGY FHL2 FIBCD1 FIGNL1 FILIP1L FIRRM FJX1 FKBP5 FLT3 FLT4 FMN1 FMNL3 FN3KRP FOS FOSL1 FOXD2 FOXI1 FOXM1 FOXRED2 FPGS FRK FRMPD2 FSCN1 FSD1 FSTL4 FXYD3 FZD8 G2E3 GABARAPL1 GABRA1 GABRB2 GAD1 GADD45A GADD45G GAL GALC GAMT GAS2L1 GAS2L3 GBE1 GBP2 GBP3 GCNT2 GCNT4 GDF15 GEMIN4 GEN1 GGH GGT6 GHR GINS1 GINS2 GINS3 GINS4 GJB2 GK GLB1L2 GLDN GLRX GLS2 GLUL GM2A GMNN GNA14 GNAZ GNB3 GNB4 GNG13 GNG3 GOLGA7B GPN3 GPR173 GPR19 GPR87 GPRC5A GPRIN1 GPSM2 GPT GRHL3 GRIK3 GRIK5 GRIN2C GRK6 GRN GSN GSTCD GTSE1 HAUS1 HAUS3 HAUS5 HAUS6 HAUS7 HAUS8 HELLS HES1 HES2 HEY2 HHAT HIRIP3 HJURP HLA-DMA HLA-DQB1 HLA-DRB1 HLA-DRB5 HLA-F HMGB1 HMGB2 HMGCL HMGN2 HMMR HNRNPAB HNRNPD HPRT1 HPX HSD11B2 HSD17B14 HSD17B6 HSH2D HSPA12A HSPA2 HSPA4L HSPB8 HTR2C HUNK HYLS1 ID3 IDUA IFT25 IGFBP5 IGSF5 IKBIP IL17RB IL1RN IL4R IMPA2 INCENP INPP1 INPP5D INTU IQCC IQGAP3 IQSEC2 IRX4 ITGA2B ITGA3 ITGB3BP ITGB6 ITPKA IVD JAG2 JPH1 KANK3 KCNC4 KCNF1 KCNH2 KCNIP3 KCNK15 KCNK3 KCNK5 KCNS3 KCTD12 KDM4A KDM4B KDM6B KHDRBS3 KHK KHNYN KIAA0513 KIAA1210 KIAA1217 KIF11 KIF14 KIF15 KIF18A KIF18B KIF1A KIF20A KIF20B KIF22 KIF23 KIF24 KIF26A KIF2C KIF4A KIF4B KIFAP3 KIFC1 KLF11 KLF4 KLF9 KLHDC7A KLHL13 KLHL23 KLHL24 KLK6 KLK8 KNTC1 KPNA2 KRT15 KRT16 KRT19 KRT20 KRT3 KRT4 KRT80 KRT83 KRT86 KSR1 L3MBTL1 LAMB3 LAMC2 LBR LCAT LDB3 LDHD LGI2 LHFPL2 LHX2 LHX4 LIF LIMK2 LIN52 LIN54 LIN9 LINGO1 LIPH LMBR1L LMCD1 LMF2 LMNB1 LMNB2 LMO7 LOXL3 LOXL4 LPXN LRP1 LRP10 LRRC15 LRRC3 LRRC37A3 LRRCC1 LSM6 LTBP2 LXN LYAR LYN LYNX1 MACC1 MAD2L1 MAD2L2 MAF MAG MAGED2 MAGOHB MAOA MAP2 MAP3K1 MAP3K12 MAP6 MAPK15 MAPK8IP2 MAPRE3 MAST1 MAST2 MAST4 MASTL MATK MBNL2 MCC MCM10 MCM2 MCM3 MCM4 MCM5 MCM6 MCM7 MCM8 MDC1 MDM2 MED23 MED30 MELK METTL4 MFGE8 MICAL1 MICB MKI67 MKNK2 MMD MMP16 MMS22L MND1 MNS1 MNX1 MORN2 MR1 MSH2 MSH5 MSH6 MSX2 MT1X MT2A MTBP MTFP1 MTHFD1 MUC2 MUC5B MVP MXD1 MXD3 MXD4 MXRA8 MYBL1 MYBL2 MYEOV MYO15B MYO16 MYO19 MYO1B MYO1E MYOF MYPN MZT1 NADSYN1 NASP NAV1 NAV2 NBL1 NCAPD2 NCAPD3 NCAPG NCAPG2 NCAPH NCAPH2 NCKAP5L NDC80 NDRG4 NECAB2 NEDD9 NEIL3 NEK2 NES NFATC2 NFATC4 NFIX NFKBID NHLH2 NICN1 NKD2 NLRX1 NMNAT2 NMU NOLC1 NOP56 NOXO1 NPR3 NPTX1 NR2C2AP NR2E3 NR2F1 NRARP NRGN NRM NT5E NT5M NTN4 NTSR1 NUAK1 NUDT1 NUF2 NUP107 NUP155 NUP160 NUP188 NUP205 NUP35 NUP62CL NUP85 NUP93 NUSAP1 NXNL2 NXPH4 NXT1 NYNRIN OAS3 OCIAD2 ODC1 ODF2 ODF2L OIP5 OLFM1 OLFM2 OLFML3 ONECUT1 OPHN1 ORAI3 ORC1 ORC3 ORC6 OSBPL6 OSCP1 OXTR P2RX2 PADI3 PAPSS2 PAQR4 PAQR6 PAQR7 PARM1 PARP2 PASK PBK PBLD PBX3 PBXIP1 PCDHA10 PCDHAC1 PCLO PDCD4 PDE4C PDK4 PDSS1 PEX11G PFAS PGLYRP2 PGM2L1 PGPEP1 PHF19 PHLDA1 PHLDA3 PHTF2 PI4K2A PIF1 PIGK PIGW PIK3IP1 PIK3R2 PIK3R3 PIM1 PITX1 PKD1L2 PKMYT1 PKN3 PLA2G10 PLA2G3 PLAU PLCH1 PLCL2 PLD1 PLEKHB1 PLEKHG1 PLEKHO1 PLIN2 PLK1 PLK3 PLK4 PLP2 PLXNB3 PMEPA1 PMM1 PMP22 PNPLA7 PNRC1 POC1A POLA1 POLA2 POLD1 POLD3 POLD4 POLE POLE2 POLE3 POLH POLQ POLR3G POU2F3 PPARA PPIH PPM1D PPP1R3B PPP1R3C PPP2R5B PRC1 PREX1 PRICKLE2 PRICKLE4 PRIM1 PRIM2 PRIMA1 PRKDC PRKX PROCR PRODH PROM2 PRPF4 PRPH PRPS2 PRR11 PRRG1 PRRT4 PRSS22 PRSS53 PRTFDC1 PSCA PSD4 PSG9 PSIP1 PSMC3IP PSRC1 PSTPIP2 PTAFR PTGER2 PTGER3 PTGES PTK7 PTPRE PTPRH PTTG1 PVALB PYROXD2 RAB19 RAB26 RAB37 RAB3IL1 RAB40B RAB4B RAB5B RACGAP1 RAD1 RAD18 RAD21 RAD51 RAD51AP1 RAD54B RAD54L RADIL RAI14 RANBP1 RAP2B RAPGEF5 RASAL1 RASGRP1 RASSF2 RBBP8 RBL1 RBL2 RBM20 RBPMS2 RDM1 RECQL4 REEP2 RELT RETSAT RFC2 RFC3 RFC4 RFC5 RFWD3 RFX5 RGL3 RGS20 RGS22 RGS6 RHCG RHOC RHOQ RIBC1 RIBC2 RIF1 RIN2 RINL RIT1 RLN2 RMI1 RNASEH2A RNASEL RND3 RNF125 RNF138 RNF144A RNF144B RNF145 RNF157 RNF170 RNF19A RNF207 RNF26 RNF39 RPA2 RPA3 RPL39L RPP25 RPS27L RPS6KA2 RPS6KL1 RRM1 RRM2 RRM2B RSPH1 RSPH3 RTKN2 RTN4R RTTN RUMY1 RUMY2 RUMY4 RUNX1T1 RWDD2A S100A11 S100A6 S1PR5 SAAL1 SACK1A SACK1D SAMD12 SAP30 SASH1 SASS6 SAXO6 SCD5 SCLT1 SCML2 SCUBE2 SDC2 SEC31B SERPINA1 SERPINB5 SERPINB8 SERPINF1 SERTAD1 SESN1 SESN2 SESN3 SH2B2 SH3BGR SH3BP1 SH3BP5 SH3TC2 SHC4 SHCBP1 SHISA4 SIVA1 SIX2 SKA1 SKA3 SKP2 SLBP SLC10A3 SLC12A4 SLC12A6 SLC16A1 SLC16A10 SLC16A4 SLC16A7 SLC16A8 SLC17A5 SLC25A19 SLC25A28 SLC25A42 SLC25A45 SLC26A2 SLC29A1 SLC31A2 SLC36A4 SLC38A3 SLC38A7 SLC39A8 SLC43A2 SLC6A14 SLC7A8 SLCO4A1 SLCO4C1 SMAD3 SMC2 SMC3 SMC4 SMOX SMPD4 SNAI1 SNAI2 SNCAIP SNRNP25 SNX29 SOD3 SORBS3 SOX18 SOX9 SP4 SPAG5 SPATA18 SPATA7 SPC24 SPC25 SPIN4 SPINK4 SPNS2 SPOCK2 SPRY1 SPSB4 SPTBN5 SRMS SRPK3 SRPX SRR SSRP1 SSTR5 ST3GAL5 ST6GALNAC2 STARD8 STAT6 STEAP3 STIL STMN1 STOM STX1B SULF2 SULT1A1 SUN2 SUOX SUV39H1 SUV39H2 SYBU SYNPO SYNPO2 SYT15 SYT8 SYTL1 SYTL2 SYTL5 TACC3 TAF5 TAP1 TBC1D8B TCF19 TCF7L1 TCOF1 TCP11L2 TEAD4 TELO2 TEP1 TERT TEX15 TEX9 TFAP4 TFCP2L1 TFDP1 TGFB2 TGFBI THBS3 THNSL2 THRSP THSD4 TIMELESS TIMP3 TIPE1 TIPE3 TIPIN TK1 TLE6 TM7SF2 TMBIM1 TMC4 TMC7 TMEM107 TMEM117 TMEM121 TMEM125 TMEM144 TMEM150A TMEM201 TMEM209 TMEM229B TMEM38B TMEM40 TMEM45B TMEM53 TMEM86A TMEM88 TMEM97 TMPO TNFAIP2 TNFRSF10B TNFRSF10C TNFRSF14 TNFRSF18 TNFSF15 TNS4 TOM1L2 TOMM40 TOP2A TOPBP1 TP53I3 TP53INP1 TP53INP2 TP73 TPK1 TPP1 TPX2 TRAIP TRAK1 TRANK1 TRIAP1 TRIM21 TRIM22 TRIM29 TRIM38 TRIM5 TRIM59 TRIP13 TROAP TSC22D3 TSPAN1 TSPAN31 TSPYL2 TTF2 TTK TTLL3 TTPA TUB TUBA1A TUBA1B TUBA1C TUBB TUBG1 TUBGCP3 TXLNB TXNIP TYRO3 UBASH3B UBE2C UBE2H UBE2S UBE2T UBL4A UBR7 UBTD1 UCHL5 UCP2 UGT1A6 UHRF1 ULBP1 UNC5A UNC5B UNC5C UNG USP1 USP2 USP28 USP37 USP51 VAMP5 VEGFB VIPR1 VKORC1 VPS13C VRK1 VWCE WAS WBP1 WDHD1 WDR62 WDR76 WDR81 WIPI1 WNT10B WNT3A WRAP53 XG XPC XRCC2 XRCC3 XYLB YBX2 YPEL2 YPEL3 YPEL5 ZBED8L ZBTB2 ZFHX2 ZFYVE1 ZIC5 ZMAT3 ZNF100 ZNF155 ZNF20 ZNF219 ZNF225 ZNF226 ZNF232 ZNF234 ZNF257 ZNF273 ZNF277 ZNF333 ZNF337 ZNF367 ZNF423 ZNF433 ZNF469 ZNF488 ZNF490 ZNF519 ZNF528 ZNF530 ZNF552 ZNF561 ZNF563 ZNF566 ZNF585A ZNF596 ZNF610 ZNF684 ZNF695 ZNF718 ZNF750 ZNF79 ZNF85 ZNF850 ZNF862 ZNF880 ZNF93 ZWILCH ZWINT

Column: 12859_2026_6465_MOESM9_ESM.xlsx-Sheet1-hgnc_symbol
Genes (97): ACER2 ACTA2 AEN ANXA4 APOBEC3H ARVCF ASCC3 ASTN2 BAX BBC3 BLOC1S2 BTG1 BTG2 CCNG1 CDKN1A CPEB2 CPEB4 CSNK1G1 DCP1B DDB2 EDA2R EI24 EPS8L2 FAS FBXO22 FBXO32 FDXR FHL2 FOSL1 GADD45A GDF15 GPR87 HES1 HES2 HSPA4L IER5 ISCU ITGA3 JAG1 KLHDC7A KRT15 KSR1 LACC1 LIF LIMK2 MAST4 MKNK2 NADSYN1 NHLH2 NTPCR ORAI3 PGPEP1 PHLDA3 PHPT1 PLK2 PLK3 PLXNB2 POLH PPM1D PRKX PSTPIP2 PTPRE RAP2B RETSAT RHOC RNF144B RPS27L RRM2B SCRIB SERTAD1 SESN1 SESN2 SLC12A4 SPATA18 STAT3 STEAP3 SUSD6 TAB3 TIGAR TM7SF3 TMEM63B TMEM68 TNFRSF10A TNFRSF10B TNFRSF10C TP53INP1 TRAF4 TRAK1 TRIAP1 TRIM32 TRIP6 XPC ZMAT3 ZNF219 ZNF385A ZNF561 ZNF79

Column: 12859_2026_6465_MOESM10_ESM.xlsx-Sheet1-hgnc_symbol
Genes (530): AAAS ABCB10 ABCC11 ABCC4 ABHD13 ACHE ACKR3 ACP2 ACSL1 ACVR2A ADAM11 ADAM15 ADAMTSL5 ADD1 ADGRG6 ADORA1 AFF4 AFG2A AGPAT3 AKIRIN1 AKR7A2 ALS2CL AMACR ANK3 ANO6 ANXA4 AOX1 AP1S3 APOA1 APOBEC3B APOL4 ARB2A ARHGAP39 ARID3B ARL2 ARMCX1 ASL ATMIN ATOSB ATP11C ATP6V1A ATP6V1B1 ATP6V1D ATP8A1 AUH B4GALT3 B4GALT6 B4GAT1 BAMBI BDH1 BDKRB2 BEX5 BICDL1 BKGD BNIP2 BNIP3L BRI3BP BSG BTBD1 BTN3A2 C10orf143 C1R C20orf204 C21orf58 C5 C5orf24 CACFD1 CACNA1D CAST CCDC57 CCNJ CD46 CDC42EP3 CDC42SE1 CDC50A CDH3 CDK16 CDK17 CDS1 CEMIP2 CEP20 CERS6 CERT1 CFL2 CGN CHMP2B CHRNA5 CIAO2A CLDN4 CLINT1 CMTM4 CMTR2 COG3 COG6 COQ10B COQ7 CPPED1 CREB5 CRISPLD2 CRY1 CSAD CSDE1 CTPS2 CTTNBP2NL CUL3 CXCR4 CYTH3 DAPK3 DAZAP2 DCAF11 DCST1 DCUN1D3 DDX18 DEGS2 DENND6A DEPTOR DHRS4 DLC1 DLK1 DMRTA1 DNA2 DNAJC16 DOCK4 DPP9 DPY19L4 DTD2 DTNA DTX3L DYNC2I2 E2F1 ECE1 EEF2K EID1 EIF3J ELF1 ELF5 ELOVL5 ELOVL6 EMID1 ENAH ENTPD7 EPM2AIP1 ERAP1 EVI5 EXOC3L4 FAF2 FAM114A2 FAM161A FAM168B FAM3C FANCE FANCG FBXL16 FBXL17 FBXO17 FBXO27 FBXO28 FEM1B FEZ1 FGF22 FGFR1OP2 FIBP FIGN FOXP4 FOXRED1 FRAT1 GAMT GCHFR GFM2 GGT1 GLP1R GLS GLUD2 GNB1 GOLGA3 GOLGA4 GOLPH3L GOSR2 GPER1 GPR157 GPRC5B GRAMD2B GRHPR GRINA GSC GSS GSTM4 GTF2A2 GTF2B GTF2E1 GTPBP3 GULP1 HAAO HACE1 HACL2 HAUS4 HAUS5 HCAR1 HCN2 HDDC3 HDIP1 HECTD2 HERPUD2 HIC2 HIP1 HIVEP3 HLA-A HLTF HMG20B HNRNPH2 HSPH1 IBTK ID4 IGF2BP2 IGLON5 IL1RAP IMPA2 INF2 INSYN1 IREB2 IRF2 JAK1 JKAMP JUN KBTBD8 KCNJ3 KCNMA1 KCNS3 KCTD15 KDSR KIAA0825 KIF20A KLF5 KLHL9 KPNA4 KREMEN2 KRT18 LAMC1 LAPTM4A LIG1 LIMK1 LIPA LMLN LONP2 LOXL3 LPCAT1 LRFN1 LRFN2 LRG1 LRP11 LRP3 LRPAP1 LRRC20 LRRC75B LTAP1 M6PR MAD2L2 MAGI1 MAN1A2 MAP1B MAP3K2 MAP3K7 MAPKAP1 MAPT MARCHF5 MARCHF7 MATK MBNL2 MCAM MCL1 MCRIP1 MDK MED10 MED13 MEF2A MET MEX3A MICAL1 MIGA1 MKRN1 MKRN2 MLH1 MLKL MMAB MNMIP1 MOB1A MOCOS MOCS1 MPLKIP MPP7 MRFAP1L1 MRPS10 MRPS28 MTFMT MTMR1 MTRF1L MYB NAA30 NASP NCAM1 NCAPD2 NCKAP1 NCOA3 NEBL NEMP2 NEURL1B NFATC2IP NFATC4 NFE2L2 NFIB NIPA1 NLN NOLC1 NR1H3 NR2F2 NRBF2 NRBP1 NSL1 NT5C2 NTAN1 NTHL1 NUP62CL NXPH3 OCRL ORMDL1 OTUD3 PABIR2 PABPC1 PADI2 PALS1 PAM PAQR4 PARP12 PARP8 PBX3 PDCD6IP PDE12 PDE9A PDHX PDIA2 PDPR PEDS1 PELI1 PER2 PFKP PGBD1 PHF11 PKN3 PKP1 PLAAT4 PLAGL1 PLEKHH1 PLGRKT PLIN5 PLPPR2 PLXNA4 PODXL POLH PPM1L PPP2CB PPP2R5E PPP3CB PRELID3B PRKCD PROSER1 PRPF3 PRPH PRR15 PSMB7 PSMB9 PSMD11 PSMD14 PTGES PTPN13 PTPN18 PTPRG PTTG1IP RAB21 RAB5A RAB8B RAD51B RALB RAP1B RCCD1 RDX RHOC RNF135 RNF138 RNF24 ROCK1 RORC RPS6KA5 RRM1 RTKN RTN4RL1 RUNX1 SAMTOR SAPCD2 SCAMP2 SCARA3 SECISBP2 SENP7 SEPTIN10 SERBP1 SERTAD2 SESN3 SFT2D2 SGPL1 SH2D3A SH3GLB1 SHOC2 SHTN1 SIRT4 SLC19A2 SLC1A4 SLC22A23 SLC25A18 SLC25A3 SLC29A1 SLC44A1 SLC4A7 SLC67A2 SMIM13 SMOC2 SMPD1 SMPDL3B SNX1 SNX13 SOS2 SOX4 SPATA2 SPATS2L SPIDR SPOCD1 SPTLC1 SRD5A1 SRP19 SRPK2 SSX2IP STK24 STK38 STK40 STYX SYT17 TADA2B TAF1 TAF13 TASOR2 TAX1BP1 TBC1D5 TCEA3 TCF19 TDG TEDC1 THAP12 THEM4 THUMPD3 TIMP3 TJP1 TM9SF4 TMCC1 TMEM109 TMEM229B TMEM231 TMEM270 TMEM67 TMEM97 TMT1B TMX1 TNKS2 TOB1 TONSL TOP2A TP53BP2 TPRN TPX2 TRAM2 TRAPPC14 TREX2 TRIM37 TSPAN17 TSPAN3 TTC19 TTC39B TTC7B TTL TTLL5 TUBB6 TUSC3 TUT7 TWF1 UBA6 UBE2L6 UBTD2 UGP2 UNG USB1 USP2 UTP14C VGF VPS11 VPS26A VRK1 VWA1 WASHC4 WDHD1 WDR26 WDR54 WDR97 WNT8B WSB2 XPR1 YES1 YIPF5 ZBTB38 ZBTB41 ZBTB45 ZCCHC9 ZFAND5 ZFAND6 ZFHX3 ZFYVE16 ZNF114 ZNF24 ZNF391 ZNF395 ZNF420 ZNF569 ZNF619 ZRANB3

Column: 12859_2026_6465_MOESM11_ESM.xlsx-Sheet1-hgnc_symbol
Genes (363): ABCB8 ABCD1 ABCF1 ABHD12 ABHD2 ABHD6 ADAM10 ADAM32 ADGRF4 ADRA2A AFAP1 ALDH4A1 AMTN APLP1 APOL2 ARHGAP17 ARHGEF10 ARHGEF19 ATG13 ATL1 ATP6V1B2 BCAM BDH2 BLVRB BMAL2 BMP2K BMP6 BMS1 C17orf113 C19orf44 C2CD4A C2orf92 C6orf62 CACNB2 CACUL1 CAMK2G CARF CARMIL2 CASD1 CCDC30 CCDC34 CCDC74B CCDC88B CCN2 CCNDBP1 CCNK CDADC1 CDC42SE2 CDK12 CDK2AP2 CEP162 CEP70 CLCN4 CLSTN1 CLTCL1 CNBD2 CNKSR3 COG1 COL18A1 COL6A2 COPS9 COX10 CPD CPSF2 CRLS1 CTR9 CUL4A CUX1 CYGB DAPK2 DCAF1 DCK DDX6 DHX35 DHX57 DIS3 DNAAF8 DNLZ DRAM2 DROSHA DUSP2 DUSP4 E2F5 EFCAB7 EGLN1 EIF2S1 EIF3D ELMOD3 ELP1 ELP6 EML5 ERCC1 F2RL1 FAM229B FHL2 FOXP1 FSTL1 FUNDC1 FURIN FUT2 GALE GALM GALT GET1 GHDC GJB2 GLCE GNGT1 GORASP1 GPR137B GRPEL1 GSPT1 GYG1 GYS1 HAPLN3 HEYL HIF1AN HLA-C HOXB2 HPN HSD17B7 HSP90AA1 HSPA12A HSPA2 IFI27L2 IFT46 IFT88 IKBIP ING4 ITGA2 ITGAV ITGB8 KAZN KCNC1 KCNMB4 KCNQ5 KIZ KLHDC9 KLHL25 KPTN KREMEN1 KXD1 L3MBTL3 LARP4 LBH LBX2 LMAN2 LRATD2 LRRC17 LRRC59 LRRK2 MAP1A MAP1S MAP3K14 MDM2 MED1 METTL2B MFSD12 MFSD6 MLF1 MOCS2 MOK MOSMO MPST MRPL35 MSI1 MSX2 MTF1 MYL6B N4BP2L1 NAA25 NACC1 NANOS1 NAP1L1 NARF NAT1 NBPF1 NBPF4 NBR1 NCF2 NEK11 NME2 NMNAT1 NOM1 NOP2 NOP9 NOTCH2 NPHP1 NPM3 NSUN2 NUCB2 NUDT9 NUP153 NUP50 OCEL1 ODR4 OR8G3 OSCP1 OTUB2 PABPN1L PCSK6 PDE6D PDS5A PDXDC1 PDZK1 PEX11G PFN4 PHLPP1 PIERCE2 PIP5KL1 PITPNA PLS1 PLS3 PMEL PMEPA1 PMM1 POLDIP3 POLG2 POLR2C POU5F1B PPIP5K1 PPP1R27 PPP2R3B PRMT6 PRODH PRR22 PRSS27 PRX PSD4 PSMD10 PSME3 PSME4 PSPH QRSL1 RAD52 RAP2A RAPGEF6 RARG RBBP5 RET RHBDD1 RILPL1 RLF RNF5 ROCK2 RPN1 RPS17 RRP12 RUFY3 SBDS SCARF2 SCPEP1 SDCBP2 SDHB SEL1L3 SENP1 SEPHS2 SEPSECS SETD7 SF3A1 SF3A2 SGTA SIAE SLC17A5 SLC22A17 SLC25A45 SLC35F5 SLC35G1 SLC9D1 SLF2 SLITRK5 SMC5 SNRNP200 SOD2 SPMIP5 SPRED1 SPRY2 SREK1IP1 SRF SRGAP2C SRMS SRP72 SRPK1 SSC4D STAG1 STK16 STRN3 STX1B STXBP4 SUGP1 SUSD3 SYNE1 TAF5 TAF6L TCEAL4 TCOF1 TCTN2 TGFBI TGOLN2 TH THAP10 TIMM44 TIMM50 TLR2 TMEM140 TMEM216 TMEM256 TMEM39A TMEM54 TMEM9 TNS1 TRIB2 TRIQK TSEN54 TSLIG3C TSNAXIP1 TSPAN33 TTC28 TTC39A TTC9 TUBA1A TUBA4A TXLNA TXNDC5 UBAP2L USF3 USP38 UTP23 VARS1 VCP VMP1 WBP11 WDR13 WDR31 WDR87 WFDC2 WHR1 WWC3 WWP2 XPO1 XPO7 YKT6 YTHDF2 ZBTB12 ZC3H14 ZDHHC21 ZFAND1 ZFC3H1 ZNF232 ZNF468 ZNF487 ZNF492 ZNF512 ZNF614 ZNF616 ZNF664 ZNF672 ZNF704 ZNF837 ZNF846 ZNG1A ZNG1B ZSCAN26

Column: 12859_2026_6465_MOESM13_ESM.xlsx-Sheet1-hgnc_symbol
Genes (20): ADGRG1 CAPN2 CMBL COBLL1 DGKA EDA2R ENPP2 ETV7 ITGA3 JAG1 LIF LIMK2 MFAP3L PHLDA3 PRKX RALGDS SPATA18 TEP1 UNC5B VCAN
